Gene lists read by software from the paper's tables and supplementary files (Rummagene). Names were converted to human gene symbols, whatever the organism studied; row order is not kept.

Genes (5): GSDMD, GSDMB, GSDMA, GSDMC, GSDME
Column: main.nxml-Table_3-Human

Paper: PMC12270071
